Gene lists read by software from the paper's tables and supplementary files (Rummagene). Names were converted to human gene symbols, whatever the organism studied; row order is not kept.

Genes (11): NOTCH2, ABCG2, WNT4, AREG, CD44, PRSS2, CXCL8, DNER, IL6, WNT1, JAG1
Column: v1.xml-Table_1-Gene_symbol

Paper: PMC3288619
